Paper: PMC3975903
Gene lists read by software from the paper's tables and supplementary files (Rummagene). Names were converted to human gene symbols, whatever the organism studied; row order is not kept.

Column: 1742-2094-11-39.pdf-7-Unnamed_0
Genes (7): CSF2, IL9, IL6, CCL2, IL2, IL10, CALCA
